Paper: PMC6361956
Source: Rummagene, which extracts columns of genes from supplementary tables. Genes are given as human symbols even where the study used another organism, and not in the table's order.

Column: 42003_2018_254_MOESM6_ESM.xlsx-B_Xu_vs_Seyfried_Comparison-Unnamed_0
Caption: signalling and cell motility, synaptic long-term potentiation, semaphorin signalling and myoinositol metabolism (Supplementary Data **5A**)  Supplementary Data 5
Genes (184): ABRACL, ACTN1, ACTR2, ADAP1, ADD2, ANXA5, AP2A1, AP2B1, AP3S1, APOO, APP, ARF5, ARPC1A, ASAH1, ATP2B4, ATP6V1D, ATP6V1H, BCAP31, BSN, CADM2, CALB1, CAMK2G, CAPN2, CAVIN2, CCDC6, CCT7, CD47, CDC42BPB, CDKN1B, CKM, CLU, COPS4, COQ3, CORO1A, CPNE3, CRMP1, CROCC, CTNND1, DARS1, DBNL, DBT, DHRS7, DLG4, DMTN, DMXL2, DNAJB6, DNM1, DNM3, DPP6, DYNLL2, EDF1, EEF1E1, ENSA, EZR, FARSB, FBXL16, FIS1, G6PD, GAS7, GFAP, GJA1, GNAZ, GNG12, GRHPR, GRSF1, GSTM5, GTF2I, H2BC14, HEBP2, HOMER1, HPCA, HPCAL4, HPRT1, HSD17B4, HSPB1, IARS1, IPO5, IRGQ, KATNAL2, KIFBP, LAMP1, LANCL2, LHPP, LRRC57, MACROD1, MAOB, MAP1S, MAP2K4, MAP7, MGLL, NAPB, NCDN, NCKAP1, NDUFA5, NDUFV2, NGEF, NIPSNAP3A, NONO, NRCAM, NT5C, NUCB1, NUCKS1, NUDT3, OLFM1, OSBPL8, OXR1, PACS1, PACSIN1, PAFAH1B3, PAK3, PBXIP1, PDXK, PDXP, PEPD, PHACTR1, PIP5K1C, PKM, PLCD1, PLEC, PLXNA4, PPM1H, PPME1, PPP1CB, PPP1R7, PPP2R1A, PPP2R5E, PPP3R1, PRKCG, PRUNE2, PSMD6, PTN, PTPRZ1, RAB3A, RAB3C, RAB8B, RANBP1, RFTN1, RGS7, RPH3A, RPL18, RPL35A, RPL36AL, RPL5, RPS15, RPS6, RTN1, RTN3, RTN4, RUVBL2, SAR1A, SEC14L2, SEC24C, SEPTIN5, SEPTIN7, SFXN1, SLC2A3, SLC30A3, SLC8A2, SMAP2, SNAP91, SNCB, STK24, SYNGAP1, SYT12, SYT7, TCEAL3, TCEAL5, TCP11L1, TMPO, TPD52, TPD52L1, TTC7B, TUBA1B, TUBB2A, TWF2, UBXN4, VAPB, VTA1, WASF3, WDFY1, WDR44, WDR7, YTHDF3, YWHAQ

Column: 42003_2018_254_MOESM4_ESM.xlsx-Sheet1-Gene
Caption: targeting perspective. The 128 proteins, which fit this criterion are listed in Supplementary Data **3**  Supplementary Data 3
Genes (125): ACTN2, ADAP1, AGT, AHNAK, ALAD, ANXA5, AP1G1, AQP4, ASAH1, BAG3, C3, CADPS, CAP2, CHGA, CIRBP, CLU, CORO1A, CORO2B, CP, CRAT, DBI, DKK3, DLAT, DLG4, DNAJC6, DNM3, DUSP3, EEF1B2, ESD, FARSB, FGA, FGB, FGG, GAS7, GJA1, GLS, GRPEL1, H1-2, H1-4, H3-3A, HDGF, HGS, HOMER1, HP, HPX, HSPA1A, HSPA4L, HSPB1, IARS2, IDH3G, IPO7, ISYNA1, ITIH4, KIAA0513, KIF5C, LONP1, LRPPRC, LZTFL1, MAOB, MAP4, MAPRE3, MARCKS, MECP2, NAMPT, NDUFA10, NECAB1, NUCKS1, OAT, OGDH, OGDHL, ORM1, OTUB1, OXCT1, PADI2, PAFAH1B1, PAICS, PBXIP1, PCBD1, PDHX, PDIA3, PHYHIPL, PLIN3, PNPO, PPME1, PPP2R1A, PRDX1, PRDX6, PREP, PRKRA, PTPA, RAP1GDS1, RGS7, RIDA, RPH3A, S100A1, S100A11, S100A6, S100A9, SAA1, SARS2, SCAI, SDR39U1, SELENBP1, SERPINA1, SERPINA3, SERPING1, SGTB, SH3GL1, SLIRP, SMS, SPR, STOM, STXBP1, STXBP3, SUCLA2, SUCLG1, TIMM44, TLN2, TPD52L1, TRAP1, VPS35, YARS1, YWHAG, YWHAH, YWHAQ
